Paper: PMC8099829
Gene lists read by software from the paper's tables and supplementary files (Rummagene). Names were converted to human gene symbols, whatever the organism studied; row order is not kept.

Column: 702_2020_Article_2275.nxml--Gene_Inheritance
Genes (6): C19orf12, COASY, CP, FA2H, PANK2, WDR45
